Paper: PMC12603277
Gene lists read by software from the paper's tables and supplementary files (Rummagene). Names were converted to human gene symbols, whatever the organism studied; row order is not kept.

Column: 41467_2025_65676_MOESM1_ESM.pdf-8-Gene_ID
Genes (32): A1BG A1CF A2M AAAS AACS AADAT AAK1 AAMDC AAMP AAR2 AARS1 AARS2 AASDHPPT AASS ABAT ABCA6 ABCA8 ABCB1 ABCB6 ABCB7 ABCB8 ABCB9 ABCC1 ABCC2 ABCC3 ABCC4 ABCC6 ABCD1 ABCD3 ABCE1 ABCF1 ABCF2

Column: 41467_2025_65676_MOESM4_ESM.xlsx-Figure_3-Fig_3B_PCA_plots_on_indicated_omics_datasets_with_applied_k-means_clustering_algorithm_for_all_in_vivo_and_WIT_tissue_samples
Genes (122): ADM AK4 AKAP12 ALDOA ALDOB ALDOC AMPD3 ANGPTL4 ANKZF1 ANXA2 BGN BNIP3L CA12 CASP6 CAV1 CAVIN1 CAVIN3 CCN1 CCN2 CCN5 CDKN1A CDKN1B COL5A1 CP CSRP2 DCN DTNA EFNA1 EGFR ENO1 ENO2 ENO3 ERO1A FAM162A FBP1 FOSL2 GAA GALK1 GAPDH GAPDHS GBE1 GLRX GPC4 GPI GRHPR GYS1 HACL2 HAS1 HDLBP HEXA HK1 HK2 HMOX1 HSPA5 IDS IGFBP1 IGFBP3 IRS2 ISG20 JMJD6 JUN KDM3A LDHA LOX LXN MAFF MIF MT1E MT2A MYH9 NAGK NDRG1 NEDD4L NR3C1 P4HA1 P4HA2 PAM PCK1 PDK1 PDK3 PFKFB3 PFKL PFKP PGAM2 PGF PGK1 PGM1 PGM2 PKLR PLAC8 PLIN2 PRDX5 PRKCA PYGM S100A4 SAP30 SCARB1 SDC2 SDC4 SELENBP1 SERPINE1 SLC25A1 SLC2A1 SLC2A3 SLC2A5 SLC37A4 SRPX STBD1 STC1 SULT2B1 TES TGFB3 TGFBI TGM2 TPBG TPD52 TPI1 TPST2 UGP2 VEGFA XPNPEP1 ZFP36
